Paper: PMC10777071
Source: Rummagene, which extracts columns of genes from supplementary tables. Genes are given as human symbols even where the study used another organism, and not in the table's order.

Column: mmc3.xlsx-Sheet1-Unnamed_2
Caption: Primers for detection of RNAi efficiency, see **Table S6**  Table S6. Sequence of primers used
Genes (21): CRYAB, CTSL, EEF1A1, FIG4, HSD17B8, HSPA5, HSPA8, HSPD1, HSPE1, ISYNA1, MAFK, MAST3, MVK, PER2, POLG, PRUNE1, RAB28, RAP1GAP, SEC11C, SPTLC1, SREBF1
